Source: Rummagene, which extracts columns of genes from supplementary tables. Genes are given as human symbols even where the study used another organism, and not in the table's order.

Genes (31): ARHGEF10 CACNG8 CDKN2A CHN2 DENR DPYS ETFA FADS6 FZD6 HSPB9 JADE3 KMT2B LAP3 LHFPL6 LY6G6C MYOCD NDUFS1 NUP210L PAK5 PCDHB5 PELP1 PHRF1 PIM3 RAB3IP RBM25 SIMC1 SPIDR TERT VWC2 ZDBF2 ZNF16
Column: 41392_2023_1446_MOESM1_ESM.docx-1-Gene_symbol
Caption: tumor, satellite nodule and portal vein tumor thrombus of seven mHCC patients (Supplementary Fig. **1**)  Supplementary Materials

Paper: PMC10287708
